Source: Rummagene, which extracts columns of genes from supplementary tables. Genes are given as human symbols even where the study used another organism, and not in the table's order.

Genes (24): RFX6 CHGA GCG CLTRN NKX2-2 MAFA ABCC8 MAFB PAX4 SST GHRL GCK MUC5B PCSK1 HOPX PDX1 SLC2A2 PPY KCNJ11 NKX6-1 PAX6 NEUROD1 SYP NEUROG3
Column: pone.0181812.s007.docx-0-GENE
Caption: 20 s at 68°C, and 25 s at 72°C. PCR primers are shown in **S1 Table**  RT-qPCR primers.(DOCX)  Click here for additional data file

Paper: PMC5558938
